Paper: PMC9356096 (part 1 of 2)
Source: Rummagene, which extracts columns of genes from supplementary tables. Genes are given as human symbols even where the study used another organism, and not in the table's order.

Column: mmc2.xlsx-Table_S1-FRGs-Table_S1_159_ferroptosis-related_genes_obtained_from_GeneCards_and_NCBI_Related_to_STAR_Methods
Caption: TCGA (Figure 1A, Table 2). 159 known FRGs were collected from GeneCards and NCBI (**Table S1**)  Table S1. 159 ferroptosis-related genes obtained from GeneCards and NCBI, related to STAR Methods
Genes (136): ACO1 ACSF2 ACSL1 ACSL3 ACSL4 ACSL5 ACSL6 AIFM2 ALOX12 ALOX12B ALOX15 ALOX15B ALOX5 ALOXE3 ANO6 ATF3 ATF4 ATG13 ATG3 ATG5 ATG7 AURKA BAP1 BBC3 BECN1 BID BMAL1 BRCA1 BRD4 CA9 CARS1 CASP8 CD44 CDKN2A CFTR CHAC1 CISD1 CISD2 CP CS CYBB DPP4 EGLN1 ELAVL1 EPAS1 FADS2 FANCD2 FH FTH1 FTL FTMT G3BP1 GCLC GCLM GLS2 GOT1 GPX4 GSS GUCY1A1 HELLS HILPDA HMGB1 HMOX1 HSF1 HSPA5 HSPA8 HSPB1 ITGA6 ITGB8 LAMP2 LPCAT3 MAP1LC3A MAP1LC3B MAP1LC3B2 MAP1LC3C MAP3K5 MAPK1 MDM2 MIF MLKL MT1G MUC1 MYC NCOA4 NECTIN4 NEDD4 NF2 NFE2L2 NFS1 NGB NOX1 NQO1 OTUB1 PARP1 PCBP1 PCBP2 PEBP1 PHKG2 PRC1 PRDX6 PRKAA1 PRKAA2 PRNP PROM2 PTGS2 RB1 RIPK1 ROS1 SAT1 SAT2 SCD SESN2 SIRT1 SLC11A2 SLC1A5 SLC38A1 SLC39A14 SLC39A8 SLC3A2 SLC40A1 SLC7A11 SLC7A5 SOCS1 STAT3 STEAP3 TF TFRC TIGAR TJP1 TP53 USP7 VDAC1 VDAC2 VDAC3 YAP1 ZEB1

Column: mmc6.xlsx-Table_S5-Necrosis-related_genes-Table_S5_470_necrosis-relevant_genes_Related_to_Figure_6
Caption: we primarily downloaded genes involved in necrosis, autophagy, and apoptosis from the Harmonizome database (**Tables S5**)  Table S5. 470 necrosis-relevant genes, related to Figure 6
Genes (460): ABCB1 ABCB11 ABCC8 ACE ADAM10 ADAM17 ADIPOQ AGER AGT AHR AIFM1 AKT1 ALB ALKBH7 AMBP ANXA1 APLN APOBEC3G APOE APOL1 APP ARF6 ARFGEF2 ATF3 AXL B2M BAP1 BAX BCL2 BCL2A1 BCL2L1 BCL2L11 BID BIRC2 BIRC3 BMP2 BMP6 BSG BTK C1QTNF12 C1QTNF7 CA9 CACNA1C CALCA CAMK2A CARD11 CASP1 CASP10 CASP3 CASP8 CASP8AP2 CCL20 CCL5 CCN2 CCND1 CCND3 CCR6 CD163 CD209 CD226 CD274 CD40 CD40LG CD44 CD47 CD63 CD83 CDH11 CDKN1A CDKN1B CDKN2A CEACAM5 CEBPB CEBPE CFLAR CHRNA4 CHUK CLEC9A CLU CNR2 COL2A1 CPNE1 CREBBP CRH CRP CSF3 CST3 CTF1 CTSD CX3CL1 CX3CR1 CXCL10 CXCL2 CXCL8 CXCR4 CYBA CYLD CYP1B1 CYP3A4 DAPK1 DDIT3 DDX39B DEFA5 DIABLO DICER1 DIO2 DLX2 DMD DNASE1 DUOX2 DUSP2 E2F1 EBF2 ECPAS EDA EDN1 EEF1A1 EGFR EGLN3 EGR1 EHMT2 EIF2AK2 EPHB2 EPHX2 EPO ERAP1 ERBB2 F2 F2R F2RL1 F3 F5 FABP3 FADD FAS FASLG FASN FCGR3A FDFT1 FGF2 FNDC5 FTH1 GBP1 GBP5 GCG GDNF GLRX GRN GSK3B HAS2 HDAC1 HDAC2 HDAC3 HGF HIF1A HK2 HLA-A HLA-B HLA-DRB1 HLA-DRB3 HMGB1 HMOX1 HNRNPM HSPA4 HSPB1 HSPB2 HSPD1 HTT ICAM1 ICOSLG IDO1 IFNB1 IFNG IFNL3 IGF1 IGFBP4 IGFL1 IGFLR1 IKBKB IKBKG IL10 IL12A IL12B IL13 IL15 IL15RA IL17A IL17D IL1A IL1B IL1RN IL2 IL23A IL24 IL27 IL32 IL4 IL6 IL6R IL6ST IRAK2 IRAK4 IRF1 IRF3 IRF7 IRS2 ITGA1 ITGA4 ITGA5 ITGAV ITGB1 ITGB3 JUN KDR KISS1 KISS1R KIT KRAS KRT10 KRT19 L1CAM LAMP2 LEP LIF LIPC LIPH LITAF LPL LRP1 LTA LTBP1 MADD MAFF MAP3K1 MAP3K7 MAP4K4 MAPK1 MAPK11 MAPK14 MAPK3 MAPK7 MAPK8 MAPKAPK2 MBL2 MCAM MCM3AP MERTK MGMT MIF MKI67 MLKL MMP1 MMP12 MMP17 MMP2 MMP3 MMP9 MRPS12 MSH3 MSR1 MTDH MUC1 MUC5AC MYC MYCN NAMPT NCR3 NCSTN NELFE NFATC2 NFATC4 NFE2L2 NFKB1 NFKBIA NGF NGFR NLRP3 NLRP7 NMRAL1 NOD2 NONO NOS2 NOS3 NPPA NPPB NR2F1 NR3C1 NRAS NRG1 NRTN NUCB2 OLR1 OTUB1 PACS2 PAEP PARP1 PDGFB PEA15 PECAM1 PELI1 PELI2 PF4 PGAM5 PGR PIGR POMC PPARA PPARG PPID PPM1B PPP1CA PRL PROC PROCR PSEN1 PTEN PTGS2 PTK2B PTP4A3 PTPRJ PTPRZ1 PYCARD RAC1 RACK1 RB1 RELA RETN RGS7 RIPK1 RIPK3 RLN2 RPS6KA3 RYBP S100A10 S100A6 S100B SAA1 SAA2 SDC2 SDC4 SELE SELL SELP SERPINA1 SERPINE1 SERPINF1 SFPQ SFTPA1 SHBG SIRPG SIRT1 SIRT2 SIRT3 SIRT6 SKP2 SLC15A1 SLC25A19 SLC31A1 SLC38A1 SLC38A2 SLC38A4 SLC40A1 SLC6A19 SLC6A6 SLC9A3 SLC9A8 SMPD1 SMPD3 SMURF1 SNAI1 SNAP23 SNCA SOD1 SOD2 SOD3 SP1 SP3 SP4 SPHK1 SPINT2 SPPL2B SRA1 SREBF1 SREBF2 STAT1 STAT3 STAT4 TAB2 TAB3 TEC TERT TFRC TGFA TGFB1 TGFBR1 TGM2 TICAM1 TIMP2 TIMP3 TLR2 TLR3 TLR4 TLR5 TLR7 TLR8 TLR9 TNF TNFAIP3 TNFAIP6 TNFAIP8 TNFRSF10A TNFRSF10B TNFRSF10D TNFRSF11A TNFRSF11B TNFRSF12A TNFRSF14 TNFRSF17 TNFRSF18 TNFRSF1A TNFRSF1B TNFRSF25 TNFRSF9 TNFSF10 TNFSF11 TNFSF12 TNFSF13B TNFSF15 TNFSF9 TOP1 TP53 TRADD TRAF1 TRAF2 TRAF3 TRAF4 TRAF5 TRAF6 TRAIP TRAP1 TRIM37 TRPC3 TRPV1 TSLP TSPAN12 TUBA1B TXNDC17 TXNIP TYRO3 UCN USP4 VAMP3 VCAM1 VDR VEGFA VEGFC XIAP XPO1 ZFAND6 ZFP36

Column: mmc7.xlsx-TableS6-Autophagy-related_genes-Table_S6_498_autophagy-relevant_genes_Related_to_Figure_6
Caption: downloaded genes involved in necrosis, autophagy, and apoptosis from the Harmonizome database (Tables S5, **S6**)  Table S6. 498 autophagy-relevant genes, related to Figure 6
Genes (474): ACBD5 ADRM1 AEN AGER AGO2 AGT AIFM1 AIM2 AKT1 AKT2 ALDH2 AMBRA1 ANXA7 APOL1 APOL6 APP AR ATF4 ATG12 ATG13 ATG14 ATG16L1 ATG16L2 ATG2A ATG2B ATG3 ATG4B ATG4C ATG5 ATG7 ATG9A ATG9B ATM ATP13A2 ATXN3 AURKA AVP BAD BAG3 BAK1 BAMBI BAX BBC3 BCL2 BCL2A1 BCL2L1 BCL2L10 BCL2L11 BECN1 BECN2 BID BIK BIRC2 BIRC5 BMP4 BMPR1B BNIP3 BNIP3L BOK BRAF BRCA1 BSG BTRC CALCOCO2 CAMKK2 CAPN1 CASP10 CASP3 CASP8 CAV1 CBX5 CC2D1A CCDC88A CCL2 CCNE1 CD4 CD40 CD44 CD46 CD47 CD82 CDK11B CDKN1B CDKN2A CDX1 CEBPB CERS6 CFTR CGAS CHEK1 CHUK CIP2A CLCN3 CLN3 COL18A1 COL1A1 COL6A1 COPZ1 COPZ2 CSNK2A1 CTNNB1 CTSB CTSD CTSL CTSS CXCL8 CXCL9 CXCR3 CXCR4 CYB5A CYP19A1 CYP2E1 DAB2IP DAOA DAPK1 DCN DDIT3 DEDD DEPTOR DHRSX DICER1 DIRAS3 DMPK DNAJB6 DNM1L DRAM1 DRAM2 E2F1 EDEM1 EEF2K EGFR EGR1 EHMT2 EIF2AK2 EIF2AK3 EIF2AK4 EIF4EBP1 EIF4G1 ELAPOR1 EMD ENG EPAS1 EPG5 EPHA1 EPHB2 EPM2A EPS8 ERBB2 ERN1 ESR2 EVA1A FADD FAS FBXL20 FBXW5 FNBP1L FOXO1 FOXO3 FTL GAA GABARAP GABARAPL1 GABARAPL2 GBA1 GFAP GHRL GJA1 GJA8 GLI1 GLI3 GLUD1 GNAI3 GNRHR GOLGA2 GOLGA4 GPR37 GPSM1 GRN GRP GSK3A GSK3B H3C14 H4C14 HDAC1 HDAC10 HDAC6 HERPUD1 HGS HIF1A HLA-B HMGB1 HMGN5 HMOX1 HSF1 HSPA1B HSPA5 HSPA8 HSPA9 HSPB1 HSPB8 HTT IAPP ICAM1 IFI27 IFNB1 IFNG IGF1 IGFBP3 IL10 IL1B IL23A IL24 IL6 IL7R INSR IRGM ISG15 ITGB1 ITGB4 ITPR1 ITPR3 KAT5 KAT8 KDELR1 KEAP1 KIT KITLG KRAS KRT8 LACRT LAMP2 LEP LGALS8 LITAF LRBA LRP1 LRPPRC LRRK2 LTBP1 MAP1B MAP1LC3A MAP1LC3B MAP1S MAPK1 MAPK14 MAPK3 MAPK8 MAPK9 MAPT MCL1 MCOLN1 MCOLN2 MCOLN3 MFF MFN1 MFN2 MLST8 MST1 MT3 MTDH MTMR14 MTMR3 MTOR MVP MYC MYH11 MYO6 NACC1 NAF1 NAMPT NAPA NBR1 NCOA4 NFE2L2 NFKB1 NFKBIA NLRX1 NOD1 NOD2 NOS3 NOX4 NPC1 NR4A1 NTRK1 NUPR1 OGT OLR1 OPTN OSCP1 PACRG PARK7 PARP1 PCDH17 PCLAF PDCD4 PDCD6IP PEA15 PEBP1 PELP1 PFKFB3 PFN1 PGRMC1 PHB1 PIK3C3 PIK3CA PIK3CB PIK3CG PIK3R4 PINK1 PKLR PLA2G4A PLD1 PLD2 PLEKHF2 PML PNPLA5 PPARG PPP2R2B PRAM1 PRKAA1 PRKAB1 PRKAG1 PRKCD PRKCG PRKCI PRKCSH PRKD1 PRKDC PRKN PRNP PRODH PROM1 PSEN1 PTEN PTPRS RAB1A RAB1B RAB23 RAB32 RAB4A RAB5A RAB7A RAB9A RAC1 RAC3 RAF1 RARA RARRES2 RASD2 RB1 RB1CC1 RBX1 RDH12 RELA RELB RIPK1 RIPK2 RIPK3 RNASEL ROCK1 RPS19 RPS6KB1 RPTOR RUBCN RUNX3 S1PR1 SCOC SCRIB SERPINF1 SESN2 SGPP1 SH3GLB1 SHC1 SHH SIGMAR1 SIK2 SIRT1 SIRT6 SLC2A9 SMAD1 SMAD5 SNAPIN SNCA SOCS3 SOD1 SOX2 SPARC SPI1 SPINK1 SPP1 SQSTM1 SRC STAT3 STK11 STUB1 SUMO1 SVIP TAGLN TARDBP TAX1BP1 TBK1 TCF20 TECPR2 TFDP3 TFEB TGFB1 TGFBI TGM2 TIGAR TIPE1 TLR3 TLR4 TLR7 TLR9 TM9SF1 TMBIM6 TMEM192 TMEM208 TMEM74 TNF TNFRSF1A TNFSF10 TOLLIP TOM1 TP53 TP53INP1 TP53INP2 TP63 TP73 TPR TRAF2 TRAF6 TRIM13 TRIM5 TRPA1 TRPM8 TRPV1 TSC1 TSC2 TUFM TXN TXNIP UBE2A UBE2B UBQLN1 ULK1 ULK2 USP36 USP9X UVRAG VCP VDAC1 VDAC2 VDAC3 VMA21 VMP1 VWF WAC WDFY3 WDR45 WIPI1 WIPI2 WNT1 WRN WWOX XBP1 XDH XIAP YAP1 YWHAQ YWHAZ ZC3H12A ZFYVE26 ZKSCAN3

Column: mmc4.xlsx-Table_S3-OS_genes_of_FRGs-Table_S3_15_ferroptosis-related_genes_which_were_identified_as_survival-related_genes_Related_to_Figure_1
Caption: (M) accessible chromatin, and the survival-relevant FRGs in CRC, related to Tables S2 and **S3**  Table S3. 15 ferroptosis-related genes which were identified as survival-related genes, related to Figure 1
Genes (14): ACSL6 ALOX12 ALOXE3 CDKN2A G3BP1 GCLM GPX4 NCOA4 NOX1 PRNP SLC39A14 SLC39A8 VDAC1 VDAC3

Column: mmc5.xlsx-Table_S4-TFs_of_diff-FRGs-Unnamed_1
Caption: hTFtarget database and obtained 162 experimentally confirmed TFs of the FRGs in CRC tissues (**Table S4**)  Table S4. The potential transcriptional factors of all the differentially-expressed ferroptosis-related genes in colorectal cancer patients, related to Figure 5
Genes (163): AEBP2 AFF4 ASCL2 ATF1 ATF3 ATF5 BACH1 BARHL1 BARX2 BHLHE40 BMAL1 CAMTA2 CASP8AP2 CBX3 CDK8 CDK9 CDX2 CEBPB CLOCK CREB1 CREB3 CREM CTCF CTNNB1 CUX1 DMRT1 E2F2 E2F3 E2F4 E2F7 E2F8 EGR1 EHF ELF1 ELF2 ELL2 EMX1 EOMES EP300 ESR1 ESRRA ETS2 ETV5 ETV7 FOSL1 FOXA1 FOXD2 FOXG1 FOXO3 FOXP1 GATA2 GATA4 GATA6 GLI2 GLIS1 GMEB1 GMEB2 HBP1 HES1 HES4 HINFP HNF4A HOXA1 HOXA13 HOXA4 HOXA5 HOXA6 HOXB13 HOXC6 HSF1 ICE1 ICE2 ISL1 JAZF1 JUN JUNB JUND KLF10 KLF3 KLF5 KMT2B LHX2 LYL1 MAFG MAFK MAX MECOM MECP2 MED1 MED12 MEIS2 MNT MSX1 MYBL2 MYC MZF1 NCOR1 NFAT5 NFKB2 NFYA NFYB NFYC NIPBL NKX2-5 NPAT NR2F1 PBX2 POLR2A RAD21 RBCK1 RELA REPIN1 REST RFX2 RFX5 RUNX1 RXRA SIN3A SMAD2 SMC1A SMC3 SOX2 SOX3 SOX4 SOX9 SP1 SP2 SP3 SPIB SRF STAT2 STAT6 TAF3 TAL1 TCF4 TCF7L2 TEAD4 TERF1 TF TFAP2A TFDP1 TP73 USF1 USF2 VDR VEZF1 YY1 ZBED4 ZBTB10 ZBTB17 ZBTB33 ZBTB7B ZC3H8 ZFAT ZFHX3 ZNF12 ZNF143 ZNF236 ZNF250 ZNF266 ZNF280D ZNF395 ZNF83

Column: mmc3.xlsx-Table_S2-Overall_survival-Table_S2_Genes_associated_with_the_overall_survival_rates_of_colorectal_cancer_patients_Related_to_Figure_1
Caption: (L) DNA methylations, (M) accessible chromatin, and the survival-relevant FRGs in CRC, related to **Tables S2**  Table S2. Genes associated with the overall survival rates of colorectal cancer patients, related to Figure 1
Genes (1366): A2ML1 ABCA5 ABCA7 ABCB6 ABCD3 ABCE1 ABHD1 ABHD14A-ACY1 ABHD18 ABHD6 ABHD8 ABLIM3 ACAT1 ACKR4 ACOX1 ACRBP ACSBG1 ACSL6 ACTG1 ADAM11 ADAM8 ADAM9 ADAMTS10 ADAMTS13 ADAMTS4 ADAMTSL2 ADAMTSL4 ADAP1 ADARB1 ADCK2 ADGRB1 ADH5 ADISSP ADM5 AGAP3 AGAP5 AGAP6 AGAP9 AGMAT AGPAT1 AGPS AHCYL1 AHNAK2 AIP AKAP5 AKAP8L ALDH4A1 ALDH6A1 ALDOB ALG14 ALG6 ALKBH3 ALOX12 ALOXE3 ALPG ALPP ALX4 ALYREF AMBP AMD1 ANAPC2 ANGPTL1 ANKK1 ANKRD18B ANKRD24 ANKRD39 ANKRD53 ANKS3 ANKZF1 ANO10 ANO8 ANXA3 AP3B1 AP5Z1 APBB3 APC2 APELA APOBR APOD APOF ARAP2 ARFIP1 ARHGAP26 ARHGAP4 ARHGEF25 ARL4C ARL9 ARMC5 ARMH4 ARRDC1 ARSH ART3 ARV1 ASAH1 ASB4 ASB6 ASIC3 ASPDH ATAD3C ATE1 ATG4C ATL2 ATOH1 ATP10B ATP12A ATP2A1 ATP5ME ATP5PB ATP5PD ATP6V1B1 ATP8B1 ATPSCKMT ATXN7L1 AVPR2 B3GALT6 B3GNT4 B3GNT6 BAMBI BATF BCAM BCAN BCDIN3D BCL10 BCL6 BGLAP BIRC5 BKGD BMP2K BMPR1B BNIPL BOK BPNT1 BRD3 BRD9 BRICD5 BRIP1 BROX BTBD19 BZW1 C11orf96 C1QTNF4 C1orf198 C1orf35 C20orf203 C20orf96 C2orf69 C3orf62 C3orf70 C4orf33 C5AR2 C6orf15 C9 CABP1 CACNA1B CACNA1F CADM3 CALM1 CALML6 CAMTA1 CANX CAPN10 CAPN12 CAPN3 CAPRIN2 CAPS CAPZA1 CARMIL2 CASP3 CASTOR1 CASZ1 CATSPERB CATSPERH CAV2 CBLIF CBLN2 CBY3 CCBE1 CCDC136 CCDC183 CCDC200 CCDC24 CCDC40 CCDC47 CCDC78 CCL15 CCL22 CCNA2 CCNB1 CCNC CCNDBP1 CCNF CCNG1 CCNI2 CCNJL CCNL2 CCRL2 CCT6B CD1A CD1B CD72 CDC25A CDC25C CDC27 CDC42SE2 CDCA2 CDH2 CDHR3 CDK1 CDK10 CDK9 CDKN1B CDKN2A CDS1 CEACAM1 CEACAM3 CEACAM5 CEP128 CEP41 CERS3 CERS6 CFAP100 CFAP141 CFL1 CGAS CGNL1 CHD5 CHDH CHEK1 CHMP2B CHMP6 CHRNA10 CHRNB4 CHST12 CHST13 CHST3 CILP2 CIMAP1D CIMIP2A CIMIP5 CLCA1 CLCC1 CLCN3 CLCNKB CLDND2 CLEC18A CLEC18B CLINT1 CLK2 CLK3 CLMB CLXN CMTR2 CNDP1 CNEP1R1 CNN1 CNOT6L CNOT7 CNPY3 COG2 COL11A2 COLEC11 COLGALT2 COMMD8 COMP COP1 COQ10A COQ2 CORO6 COX11 COX4I2 COX7A1 COXFA4L2 CPA4 CPD CPT1B CRACR2B CRAT CRELD1 CRIP2 CRTC2 CRY2 CRYAB CRYBA4 CRYBB3 CRYGS CSAD CSNK1G3 CSRP2 CSTF3 CTC1 CTF1 CUL7 CUZD1 CXCL8 CYB5A CYB5R2 CYB5R4 CYP11A1 CYP19A1 CYP21A2 CYP2E1 CYP46A1 CYTH3 DAPK1 DCAF8 DCDC2B DCPH1 DCST2 DCT DDIT4 DDOST DDX20 DDX46 DDX52 DENND4B DENND6A DENND6B DEPDC1 DEPDC1B DHRS7 DHX40 DIP2A DIPK1B DKKL1 DLD DLG4 DLX2 DLX3 DMC1 DMPK DMXL2 DNA2 DNAI1 DNAJB13 DNAJB6 DNHD1 DNM1 DNTTIP2 DOCK3 DPP7 DRC5 DRD4 DTNA DTWD2 DVL3 DYM EAPP EBF4 ECHDC1 EDNRB EEIG2 EFCAB12 EFNA2 EGFL7 EHD1 EHMT1 EIF2AK3 EIF3I EIF4A2 EIF4A3 EIF4E ELFN1 ELFN2 ELOVL4 ELP3 EMILIN2 ENDOV ENO2 ENO3 ENPEP ENTPD4 EPHA2 EPHA6 EPHB2 EPHX3 EPO ERAP1 ERCC3 ERFE ERI1 ERICH6 ERLIN2 ESCO2 ESRRB ETF1 EVI5 EXOC3L4 EZH1 F13A1 FABP4 FADS1 FAHD1 FAM110D FAM151B FAM156A FAM161B FAM167A FAM177B FAM193B FAM219B FAM234B FAR2 FASTK FASTKD1 FBXL15 FBXL17 FBXO24 FBXO46 FBXO7 FCRLB FDFT1 FDX2 FES FGF14 FGF22 FGF5 FHIP1A FHOD1 FJX1 FKBP8 FLNA FLNC FNDC5 FOXC1 FOXD2 FOXD4 FOXS1 FSCN2 FSTL3 FTCD FZD3 FZD7 G3BP1 GABRA4 GABRB1 GABRD GALNT3 GALNT7 GALT GAS6 GASK1B GAST GBGT1 GCG GCLM GCM1 GDE1 GDI1 GDI2 GET4 GFM1 GGT6 GINS2 GIPC2 GJB1 GJB6 GJD4 GK5 GLA GLB1 GLB1L GLDN GLI4 GLMN GLYATL1 GMFB GNB2 GNB3 GNG5 GNGT1 GNPAT GNPNAT1 GNRH2 GOLGA4 GOLPH3L GP6 GPC2 GPD1L GPR132 GPR146 GPR173 GPR179 GPR180 GPR31 GPR85 GPRC5A GPRIN3 GPS2 GPX4 GRID2IP GRIK5 GRIN3B GRINA GRM1 GRPEL2 GRSF1 GSAP GSR GSTM1 GSTM2 GSTM4 GSTO2 GUCA1B GUF1 GULP1 H2AC16 H2AC6 H2AC8 H2AZ1 H2BC18 H2BC26 H4C8 HABP4 HADHB HAMP HARS2 HAT1 HAUS6 HBS1L HCN2 HDAC10 HDGFL3 HENMT1 HEPACAM2 HERC3 HES7 HEY1 HIGD1A HINT1 HLF HLX HMGCL HMGN2 HMMR HOATZ HOMER3 HOOK1 HOOK2 HOXC11 HOXC4 HOXC6 HOXC8 HOXD10 HOXD12 HOXD13 HOXD4 HOXD9 HPD HPSE2 HS3ST2 HSD11B1L HSD17B1 HSF4 HSPA1A HSPA1L HSPA8 HSPA9 HSPB7 HTR1D HTR2B HTR6 HYAL4 HYI IDE IDUA IFITM10 IFNGR1 IGF1R IL13RA2 IL17A IL17RB IL1A IMPA2 INAFM1 ING5 INHBB INSC INSL3 INTS10 INTS9 IPO11 ISM1 ISYNA1 ITFG2 ITGA7 ITGB1BP2 ITGBL1 ITIH2 ITIH6 ITLN1 IZUMO4 JDP2 JMJD7-PLA2G4B JPH2 JPH3 JPT1 KANK4 KATNBL1 KAZALD1 KBTBD11 KCNC3 KCNC4 KCND1 KCNH3 KCNIP3 KCNJ11 KCNJ14 KCNJ4 KCNJ5 KCNK12 KCNQ2 KCNT1 KCP KCTD1 KCTD9 KGD4 KIAA0319L KIAA0825 KIF15 KIF2A KIF3A KIF7 KLF17 KLF3 KLHDC8B KMT5C KNDC1 KPNA2 KPNA5 KRTAP5-1 KRTAP5-10 KRTAP5-9 KYAT3 L3HYPDH LBX2 LCAT LCN12 LEFTY2 LEP LGALS4 LHB LINGO2 LINGO4 LMAN1 LMAN2L LMBR1L LMNTD2 LNP1 LONP2 LPCAT2 LPO LRBA LRCH4 LRP3 LRR1 LRRC19 LRRC32 LRRC40 LRRC4C LRRC59 LRRC8A LRRC8B LRRC8D LTBP3 LYSMD3 LZIC LZTS2 LZTS3 M1AP MAFA MAIP1 MAMDC4 MAN1A1 MAN1B1 MAN2A1 MAN2A2 MAP6 MAPK12 MAPK9 MARVELD1 MAST3 MATCAP1 MBD2 MBD6 MC1R MCCC2 MCM6 MCU MDH1 ME2 MED13 MED27 MEOX2 METAP1 METTL25B METTL27 METTL8 MFHAS1 MFSD12 MFSD2A MGP MGST2 MICALL2 MICOS10 MID2 MIER1 MIER2 MIF4GD MIMS2 MINAR1 MINK1 MIPEP MMAA MMD MMP10 MMP3 MOB3C MOB4 MOK MORC2 MOSPD3 MPC2 MPO MPP2 MRPL12 MRPL19 MRPL20 MRPL22 MRPL37 MRPL39 MRPL40 MRPL45 MRPL58 MRPS31 MRPS7 MS4A1 MSANTD1 MSH3 MSH4 MSS51 MTG1 MTNAP1 MTUS1 MUCL3 MXRA8 MYB MYCBPAP MYH7B MYL9 MYO15A MYO1D MYOF MZF1 NAB2 NAGK NALCN NAMPT NAPRT NAT1 NAT2 NCKAP5L NCOA4 NCR3 NCS1 NDC1 NDUFB6 NDUFS1 NEDD9 NEIL1 NEK4 NEK8 NEMP2 NFKB2 NGFR NHERF2 NHLRC4 NINJ1 NIPAL1 NKAIN2 NKAIN4 NLGN1 NMB NME2 NMNAT1 NMUR1 NOA1 NOL11 NOL3 NOP14 NOTCH4 NOX1 NPAS1 NPAS4 NPC1L1 NPDC1 NPEPPS NPIPA3 NPIPA5 NPIPB11 NPIPB5 NPIPB6 NPR2 NPTX2 NR5A1 NRCAM NRXN3 NSF NSMF NTF4 NTN5 NTPCR NUDT17 NUDT18 NUDT3 NUMBL NUP54 NXNL2 NXPH4 OAZ2 ODAD1 ODAD3 OGA OLFM2 OR2B6 ORC1 OSBPL11 OSTC OXNAD1 OXT P2RY4 P2RY6 P4HA1 P4HA3 P4HB PALB2 PANK1 PANO1 PANX2 PAQR6 PARM1 PARP10 PARP6 PARPBP PARS2 PAXX PBK PBX4 PC PCBD2 PCBP3 PCDH9 PCDHA2 PCDHB12 PCDHB2 PCDHB7 PCDHGB2 PCED1A PCED1B PCK2 PCOLCE2 PCP2 PCSK4 PDCD6IP PDE12 PDE1B PDIK1L PDLIM3 PDLIM4 PDSS2 PDXDC1 PER2 PEX7 PFKFB1 PFN2 PGCKA1 PGLYRP2 PGM5 PHF1 PHF2 PHYHIP PI4K2B PIANP PIGF PIP5K1C PKHD1 PKN2 PKP2 PLAAT5 PLAC1 PLAG1 PLCB4 PLCH2 PLEKHA2 PLEKHG4B PLK4 PLN PLPPR1 PLPPR2 PLPPR3 PLSCR3 PLXNA3 PMCH PMM2 PNMA5 PNRC2 POC1A POFUT2 POLR2F PON3 POR POSTN POU2AF1 POU6F1 PPA2 PPARGC1A PPFIA4 PPFIBP1 PPP1R26 PPP1R3E PPP1R8 PPP2R2D PPP2R5A PRELP PRNP PROCA1 PRPF38A PRPS2 PRPSAP1 PRR15L PRRT1 PRRT2 PSAP PSD2 PSMA5 PSMB2 PSMD12 PSME3 PSORS1C1 PSRC1 PTER PTH1R PTOV1 PTPA PTPN14 PTPN18 PTPN6 PTPRD PTPRN PUDP PUM1 PWWP2B PXDC1 PXDNL PYGM PYGO2 PYROXD2 QSOX2 R3HCC1 RAB11B RAB11FIP4 RAB17 RAB32 RAB33B RAB3A RAB3IL1 RAB5C RAB6A RAB9A RAI1 RAPH1 RARS1 RBBP4 RBL1 RBM17 RBM3 RBM47 RBM7 RBP7 RDH16 REEP2 RETNLB RFC1 RFX1 RGL4 RGS13 RGS22 RGS9BP RHBDD2 RHBDD3 RHBDF1 RHOD RIMKLB RIMS3 RIPOR1 RMI1 RNASE1 RNASE10 RNF138 RNF141 RNF157 RNF207 RNF215 RNF224 RNF25 RNF41 RNFT1 ROCK2 ROPN1L RP2 RP9 RPH3AL RPL27 RPL3L RPS6KA5 RRBP1 RSPH14 RSPO3 RTL8A RUBCNL RUMY3 RUNX1 RYR2 S100A1 SAG SALL1 SANBR SAP25 SAXO4 SCARF2 SCART1 SCN3A SCNN1D SCP2 SCRG1 SCT SCYL2 SDHD SEC24A SEC31B SELENOI SEMA6C SENP8 SEPHS1 SEPTIN11 SERF2 SERHL2 SERPINA1 SERTAD2 SERTAD4 SETDB1 SEZ6L2 SF3A2 SFXN1 SGCG SGPP2 SGSM2 SH3BGRL2 SH3TC1 SHANK1 SHC2 SHISA4 SHLD2 SIAE SIGLEC1 SIPA1 SIX5 SKA2 SKIC3 SKOR1 SKP1 SLC10A5 SLC11A1 SLC12A9 SLC13A4 SLC13A5 SLC16A8 SLC20A2 SLC25A22 SLC25A24 SLC25A33 SLC25A35 SLC25A41 SLC29A4 SLC2A6 SLC2A9 SLC30A3 SLC30A4 SLC30A6 SLC30A9 SLC39A13 SLC39A14 SLC39A8 SLC43A3 SLC44A3 SLC46A2 SLC5A11 SLC5A4 SLC6A1 SLC6A16 SLC71A1 SLC8B1 SLC9A3 SLC9A5 SLFNL1 SLITRK2 SLX9 SMAP1 SMARCD3 SMIM45 SMOX SNAI1 SNAPC4 SNAPC5 SNRNP70 SNRPG SNX7 SOBP SOWAHA SPA17 SPEG SPIN3 SPINK4 SPINT1 SPOCD1 SPOCK1 SPTBN4 SRBD1 SRSF1 SRSF3 SSR1 SSX2IP STAB1 STAC3 STAM2 STC2 STK31 STK35 STKLD1 STMN1 STX18 STXBP4 SUB1 SUCLG2 SURF2 SUSD4 SYAP1 SYCE1 SYCE2 SYT1 SYT8 SYTL2 TACO1 TAF9 TAOK2 TAS1R1 TAS2R5 TBC1D10B TBC1D12 TBC1D13 TBC1D17 TBC1D8 TBX1 TBX19 TCAIM TCAP TCERG1 TCF15 TCF7L1 TCHH TCIM TEC TENT5C TESC TEX11 TEX2 TFB1M TFB2M THAP12 THBS3 THG1L THOC7 TIMP4 TIPE3 TLE1 TLE6 TLX2 TM9SF3 TMC6 TMED3 TMED5 TMEM106A TMEM126A TMEM151A TMEM154 TMEM184A TMEM191C TMEM233 TMEM240 TMEM266 TMEM44 TMEM53 TMEM59L TMEM61 TMEM86B TMEM88 TMEM91 TMEM98 TMSB4X TMUB1 TMX3 TNFRSF17 TNFRSF19 TNK2 TNNT1 TNNT2 TNPO1 TOM1L1 TOMM20 TOMM22 TOMM70 TOP2A TOX2 TPCN1 TPM2 TPM3 TRA2B TRAPPC14 TRDMT1 TREX2 TRIM2 TRIM32 TRIM45 TRIM56 TRIM8 TRIP6 TRMT61B TRPM5 TRPV1 TSC1 TSKS TSPAN14 TSPEAR TSTD2 TTC21A TTC7B TTLL13 TTPA TUB TUBA3D TUBA8 TUBB6 TWF1 TXN2 TXNDC12 TXNDC17 UBAP1L UBE2D2 UBE2E2 UBE2J1 UBQLNL UBXN2A UBXN6 UCN UCN3 UCP2 UGT2B7 UHRF2 ULBP2 ULK3 UNC5D UPK3B UQCRC2 UQCRFS1 USH1G USP20 USP21 USP26 USP48 USP53 UTP18 VAC14 VANGL1 VAT1L VAV3 VCF1 VDAC1 VDAC3 VEGFA VEGFB VEZF1 VIM VPS25 VPS37D VSIG10L VTA1 VWA3A VWA5B2 WBP1 WDR37 WDR45 WDR72 WDR83 WFDC10B WFIKKN1 WIPF3 WIPI2 WNT10B WNT11 WTIP XPO7 XPR1 XXYLT1 YBX1 YIPF2 YJEFN3 YRDC YY2 ZBTB34 ZBTB38 ZBTB48 ZCCHC3 ZCWPW1 ZDHHC11 ZDHHC11B ZDHHC3 ZER1 ZFP2 ZFR2 ZFTRAF1 ZFYVE19 ZFYVE27 ZIC5 ZMPSTE24 ZMYND10 ZNF132 ZNF133 ZNF180 ZNF212 ZNF248 ZNF26 ZNF266 ZNF316 ZNF335 ZNF384 ZNF385A ZNF385C ZNF425 ZNF428 ZNF496 ZNF513 ZNF556 ZNF562 ZNF580 ZNF593 ZNF607 ZNF618 ZNF671 ZNF692 ZNF703 ZNF726 ZNF736 ZNF823 ZNF862 ZSCAN5A ZW10 ZYG11B
